Paper: PMC7281448
Source: Rummagene, which extracts columns of genes from supplementary tables. Genes are given as human symbols even where the study used another organism, and not in the table's order.

Column: cancers-12-01236.nxml--Target_Gene
Caption: According to Table 6 and **Table 7**  List of predicted microRNA 378g target geneSTARD9AKAP13TMEM91ADM2HMHB1MYL12BGP9NDUFA4L2GRAPLDAD1SLC39A4GAS8SCAMP5ERI3CARD16GLTPD1IFI30CASP5ME3KCNB1PPP4R1LBCL2L2NKAIN1MAP3K3PRKACGBOCPRKACAMAPK3GRB2
Genes (28): ADM2, AKAP13, BCL2L2, BOC, CARD16, CASP5, COXFA4L2, CPTP, DAD1, DRC4, ERI3, GP9, GRAPL, GRB2, HMHB1, IFI30, KCNB1, MAP3K3, MAPK3, ME3, MYL12B, NKAIN1, PRKACA, PRKACG, SCAMP5, SLC39A4, STARD9, TMEM91
